Paper: PMC12768031
Source: Rummagene, which extracts columns of genes from supplementary tables. Genes are given as human symbols even where the study used another organism, and not in the table's order.

Column: 12_30-6_[109846]_Supp-6.pdf-0-GENE
Genes (21): APRT, DCTN4, DGUOK, DUT, EIF1B, ERCC8, GTF3C5, IMPDH2, MPG, NCBP2, NPR2, POLD3, POLR1D, RAE1, RFC2, SUPT4H1, TAF6, TP53, UMPS, USP11, ZWINT

Column: 12_30-6_[109846]_Supp-6.pdf-1-Unnamed_1
Genes (29): ADCY6, AK1, AK3, ARL6IP1, CMPK2, DAD1, DDB2, EDF1, ERCC5, GMPR2, GTF2B, GTF2H5, HPRT1, MRPL40, POLE4, POLR1C, POLR2C, POLR2H, POLR2K, RAD51, RBX1, RFC3, RFC4, SNAPC4, TAF12, TAF1C, TARBP2, VPS37B, ZNF707

Column: 12_30-6_[109846]_Supp-6.pdf-2-Unnamed_1
Genes (24): ADA, BOLA2, CDA, COX17, CSTF3, ERCC1, ERCC2, ERCC3, GTF2A2, GTF2H1, NME1, PNP, POLR2D, POLR2F, POLR2J, PRIM1, RPA3, SNAPC5, STX3, TAF10, TAF13, TAF9, TSG101, TYMS
